Source: Rummagene, which extracts columns of genes from supplementary tables. Genes are given as human symbols even where the study used another organism, and not in the table's order.

Genes (25): DBNL, CSAD, SOD2, DYNC1LI2, VDAC2, SKP1, DDX1, MAPT, DLG2, MAOA, TMEM14C, SLC17A7, NLGN2, EXOC2, MAP2K2, SLC18A2, CADM2, CLYBL, ARF4, CTSD, SLC4A10, KIF3A, EIF5A2, LAMP2, SLC17A6
Column: fnbeh-08-00246.nxml--Gene_symbol
Caption: Table **1**  A selection of significantly changed proteins (p < 0.05; fold change > 1.5) for cocaine main effect, environmental enrichment main effect and cocaine X enrichment interactionARF4CADM2CLYBLCSADCTSDDBNLDDX1DLG2DYNC1LI2EIF5A2EXOC2KIF3ALAMP2MAOAMAP2K2MAPTNLGN2SKP1SLC17A6SLC17A7SLC18A2SLC4A10SOD2TMEM14CVDAC2

Paper: PMC4104784
